Paper: PMC10879652
Gene lists read by software from the paper's tables and supplementary files (Rummagene). Names were converted to human gene symbols, whatever the organism studied; row order is not kept.

Column: NIHMS1962970-supplement-supplemental.docx-1-UCSC_RefGene_Name
Genes (18): TIMP2, TUBGCP5, DENND3, METTL27, BRSK2, LYSMD3, ARL6IP4, CAPN3, NRN1L, MRPL19, SLC7A6, RTN2, LYNX1, EGFR, ARFIP1, COL11A2, BIN2, ZNF335

Column: NIHMS1962970-supplement-supplemental.docx-2-UCSC_RefGene_Name
Genes (13): PDE2A, ZNF837, TTLL13, ELMO1, SBDS, MLN, OPCML, SYT2, DGAT1, WDR26, CFAP69, FNIP2, SH3PXD2B

Column: NIHMS1962970-supplement-supplemental.docx-3-UCSC_RefGene_Name
Genes (27): PDCD2, CALM2, PPM1H, ATG9A, MYH9, NDUFS7, GNMT, PLEKHH2, COLEC11, TRAPPC12, CST9L, COQ8B, EPOR, DCC, METTL26, CDKN1C, MAPK8, CIMAP3, ADORA2A, NIBAN1, ATP6V0E1, PLEKHG7, LMNA, PLXNA4, GNAI1, GRK5, LRP1B

Column: NIHMS1962970-supplement-supplemental.docx-4-UCSC_RefGene_Name
Genes (25): COX19, IFT140, GMDS, DEMA1, OPRM1, SORL1, PRDM15, HTATIP2, POLQ, ADAMTSL3, NR5A2, POPDC2, DTX1, CLVS1, SYT12, MED23, GABRD, ATP11A, FOXP4, KLHL11, ACOT7, ST14, AKAP9, ZAP70, INPP5E

Column: NIHMS1962970-supplement-supplemental.docx-5-Gene
Genes (20): MRPL19, ELMO1, TUBGCP2, LYNX1, ABHD3, PPM1H, SYT2, LMNA, SH3PXD2B, SBDS, ARB2A, PLEKHH2, EPB41L4A, SHOC2, NIP7, ARL6IP4, PLXNA4, CDKN1C, LYSMD3, ENO2

Column: NIHMS1962970-supplement-supplemental.docx-6-Gene
Genes (16): CHST8, TSC2, GABRD, COX19, NR5A2, OPRM1, MED23, KLHL11, NEK4, HTATIP2, IFT140, CDC42EP5, SORL1, AKAP9, DTX1, ST14
